Paper: PMC7826362
Gene lists read by software from the paper's tables and supplementary files (Rummagene). Names were converted to human gene symbols, whatever the organism studied; row order is not kept.

Column: pnas.2008890118.sd06.xlsx-Sheet1-Gene_Antigene
Genes (6): SOX2, ESRRB, TFEB, POU5F1, TFCP2L1, KLF4
